Paper: PMC7818314 (part 1 of 2)
Source: Rummagene, which extracts columns of genes from supplementary tables. Genes are given as human symbols even where the study used another organism, and not in the table's order.

Column: ao0c04269_si_002.xlsx-Data_for_Figure_1C-Unnamed_1
Caption: ao0c04269_si_002.xlsx
Genes (118): CSF1R, DDX6, DDX17, C4B, ECM1, ATP8A1, CPN2, KTN1, COX6C, ECI2, FGF1, CHIA, PMM2, ATP6V0D1, WFDC2, MYL9, CR1L, PLD3, HCFC1, NDUFA8, UAP1L1, PGM3, ITGB2, FAH, ALDH7A1, HOMER3, SPP1, ACIN1, SRRM2, PSMD6, UCHL3, UBE2V1, COPS3, ITIH3, STX7, BPIFA1, PLG, HGS, ACAP2, NDUFA10, SRPRB, DOCK9, SOAT1, RALB, CAPG, CPT2, RPS15A, LIFR, SLC25A24, ACTN2, ARHGEF2, RPL36, SRP68, ITGB1, PRX, ATP5MF, SPON1, RPRD1B, IMPA1, CHCHD3, CES1, PIGR, PTGR1, NCF4, BPGM, SLC16A1, TMED2, DDT, NHERF1, GALK1, MYADM, SLC12A2, IARS2, CPQ, ACAA2, ATP5F1C, NHP2, PDCD5, TMED9, CST3, CORO7, CLEC14A, GC, PPP1R12A, ITGAV, SPCS2, SORT1, PATJ, GSTT1, RPL14, FBN1, MAPK1, MTARC2, QSOX1, SFTPD, IVD, CRIP1, EIF3H, PPP1CC, PRPF40A, FABP4, TMCC2, RAI14, SLC25A1, COXFA4, ACTB, F2, ISOC1, DAD1, MACROH2A2, ITIH4, AGFG1, ATL2, CLCA1, CHI3L1, MRC1, NAE1, POSTN

Column: ao0c04269_si_002.xlsx-Data_for_Figure_1C-Unnamed_3
Caption: ao0c04269_si_002.xlsx
Genes (262): FGA, SCN2A, HNRNPK, GSTM2, PAFAH1B1, TMOD1, RAB1A, LTA4H, ENPEP, SERPINB6, EHD2, PSMA4, ADH5, APOA1, ALDOA, PLIN3, ALCAM, CNN2, GSR, HP, KNG1, SOD1, DBI, GLO1, PSMA6, CORO1C, SWAP70, CNDP2, HSPB1, EML2, NDUFV1, NME2, GDI2, A2M, FGG, PDCD6IP, DSTN, FKBP1A, GYG1, ANP32A, CKB, ACLY, LGALS3BP, DBNL, TALDO1, BCAM, NPEPPS, MSN, SAMHD1, DPYSL2, TPI1, IQGAP1, PPP2CA, RHOA, CLIC3, HSPA4, SFTPB, EIF5A, CLIC5, CLU, CAPN2, NAP1L4, FKBP4, SNX2, NRP1, PCBP1, SCGB1A1, VCL, FGB, ALDH1A1, ACTBL2, PABPC1, ACTN1, PARK7, MDH2, APOE, AHSG, LTF, SERPINA6, CAST, CFL1, PDXK, PTMS, AKR1A1, YWHAE, ATP6V1A, PGAM1, YWHAZ, CRIP2, CA2, PTGES3, TF, INMT, ABHD14B, FBLN5, SERPINC1, CP, ANXA3, PRDX2, TKT, SELENBP1, PGM1, CLIC1, KPNB1, FLNA, GSN, TGM2, TXN, FHL1, TXNRD1, GAPDH, GPX4, TPPP3, P4HB, APEH, PPA1, UQCRC1, ADK, EFEMP1, PTMA, ARHGAP1, TLN1, ANXA5, RAC1, HSPA8, FASN, GSTA4, CAPZA2, PSMA7, ICAM1, YWHAH, TUBB, LUM, GLOD4, OGN, GOT1, KIF5B, DPP3, HSP90AA1, LDHA, TPM3, PRDX6, AHCY, WARS1, ATIC, GPX1, TUBA1B, PDIA3, PPP1R7, YWHAB, PRDX1, CAT, OTUB1, SH3BGRL, DUSP3, SOD3, ACTR3, CAVIN2, MAP4, ENO1, EZR, C3, CALM1, VCP, USP5, GPI, TTR, SNX1, MYH9, PSMB1, ALB, ATP5F1B, PEBP1, ANXA2, PPP2R1A, FN1, CPNE1, ARF1, AGER, HSP90AB1, NAXD, YWHAQ, GSTA3, PSMA3, ALAD, APOH, PGD, CAPZB, NAP1L1, ME1, ANXA1, PGLS, PTPA, SFTPA1, HINT1, MYL6, PNP, PPM1A, CAP1, TUBB4B, GNAI2, PLS3, SPARCL1, YWHAG, APOA4, UBA1, CLIC4, PPP3CA, LDHB, RAN, LAP3, MAPK3, TPM1, ESD, CBR1, NAXE, ST13, ZYX, HMGB1, HSPA5, CORO1B, GSTO1, OSTF1, ARHGDIA, PRDX5, LCP1, TPM4, TAGLN2, PFN1, PREP, HPX, AKR1B1, VWA5A, AKAP5, PGK1, CFH, PYGB, MPST, PKM, PPIA, ADH1A, EEF1A1, CSRP1, GDI1, STIP1, PAFAH1B2, CDC42, ALDH2, ACTN4, PSME2, SPR, MDH1, RNH1, GPX3, EEF2, PSME1, WDR1, GSTP1, CDC37, GSTM1, NIBAN2, IDH1

Column: ao0c04269_si_002.xlsx-Data_for_Figure_1C-Unnamed_5
Caption: ao0c04269_si_002.xlsx
Genes (1123): SET, CSNK2A1, PTPN11, FARP1, HSPA1A, SUCLG2, VPS13C, GANAB, CD81, ADD3, FARSA, RPL18, VWF, ESYT1, IPO7, VTI1B, CLIP1, CCT7, CANX, ERLIN2, SLC39A4, ATL3, TUBB1, AP3D1, ITIH2, DHX9, CCT8, MAN2B1, UGP2, RPLP0, COPS5, ESYT2, ARPC5, DDI2, RPL24, ALDH6A1, CFB, CAVIN3, KHDRBS1, GPRC5A, RCN3, HMGB2, IMMT, KRT19, RPL4, ARPC3, MYO6, LCN2, KIT, TOP1, UBR4, SEC13, G3BP1, FABP5, MYOF, SF3A3, MECP2, ATP2B1, DDOST, PARVA, SAFB, EIF3A, RALA, VDAC1, HSP90B1, GBP2, RPL8, STT3A, PDHB, NAPSA, APP, MACF1, CSAD, GNAS, C9, EIF3B, DLD, SFXN3, GNAI3, SLC25A4, KANK2, SNRPA, RPN2, GSTK1, H2BC3, ARMC10, ACY1, MVP, RAB10, TPP1, TAPBP, CD9, SURF4, PCCB, ECE1, CLDN18, MYO1B, LYN, COMT, CNOT12, DKC1, TPM2, CYRIB, ABRAXAS2, PCYOX1, HNRNPH1, FETUB, DNAJB4, TWF1, EEF1B2, MYH14, GLUD1, FAM120A, AP2B1, KRT8, TUBB2A, OCIAD1, MAP2K1, YBX1, DMD, NCEH1, ARPC1B, ACSS1, TJP2, DCTN2, SCAMP3, SACM1L, RAB21, CALCRL, SPTAN1, ENDOD1, CPNE3, RPLP1, STAT3, EPRS1, GNG12, ARPC2, ARHGAP17, UFL1, DYNC1LI2, STAT1, RBMX, NUCKS1, SERPINF1, ANXA6, RBBP9, PON1, PGRMC2, CA1, MAGI3, UQCRQ, EIF2S2, LMNA, ANP32B, VPS26B, CYCS, CAPNS1, ASPH, EEA1, MYLK, RPS25, KARS1, DCXR, EIF5, COX4I1, LRP1, EIF4G1, ATP1A1, ITIH1, CTSS, STXBP1, DCTN1, TNS3, SOD2, NARS1, LONP1, PAK2, LAMP1, SRSF2, PYGL, SNCA, AARS1, ILF3, API5, OXCT1, DYNC1LI1, NIT2, ALDH3A1, RAMP2, PTGFRN, EHD4, ACTG1, ACADSB, NUCLEOLIN, CAB39, SLC25A5, QDPR, SLC25A10, GUCY1B1, LIMCH1, PSMD5, AQP1, ACOT2, ATP5PO, PDLIM2, BASP1, TOMM22, DPP4, NDUFB10, CKAP4, STRN3, GLUL, XPNPEP1, SEC61B, CSTB, PRPSAP1, ATP5MG, PEPD, SFXN1, DARS1, PPP6R3, GIMAP4, GNB1, EIF3C, ERP29, ACTC1, ACTR2, IPO5, GOLGA2, RPL27A, PTGIS, HNRNPA3, PTGS1, C5, PCCA, HK1, CHD4, RPS3A, FTH1, ILF2, EVA1B, LIMA1, CAPZA1, TGFB1I1, RCN1, HNRNPF, NAPA, KLKB1, MAOA, VIM, TOR3A, CNN1, ACADS, RNPEP, SQOR, EPS8L2, CMPK1, ILK, CYB5R3, SUCLG1, COL14A1, RPL12, MRC2, TUBA4A, AIFM1, TRAPPC6B, RPL26, RACK1, PSMC5, ABCD3, CTTN, CDC50A, HIP1, NUDC, ANXA4, MYL7, EHD1, RPS8, LETM1, ATP5F1A, DSP, BCAP31, NT5E, LYPLA1, RAB35, ANKFY1, SCRN3, LAMC1, HSPE1, MAL2, MDP1, ABCE1, DDAH2, PSMD2, TNNT2, MCCC2, UGGT1, NDUFV2, HNRNPA1, CD93, RMDN2, HACD3, PGRMC1, PEF1, LMAN2, FBP1, RPS27A, PDHA1, TARS1, PURB, PTBP1, CHAD, IL1RAP, DDX21, HSPH1, RPL31, PXN, MTPN, RPS18, ENG, RPL28, ROCK1, PSMD11, EEF1G, NAGA, PRKCSH, STT3B, UBA52, CRK, HPCAL1, FUBP1, AKAP12, SF1, TRIOBP, SAR1B, H1-2, DNAJA2, F13A1, SLC25A12, CAV2, PLVAP, SMTN, GNA13, TXNDC5, SF3B3, PALM2AKAP2, FERMT2, TMEM43, SYNM, NPEPL1, SYNCRIP, STOML2, CYBB, AZGP1, EIF3L, CTNNB1, IGFALS, MYO1E, STXBP3, TMSB4X, EPS15, SHANK3, AK1, TTN, CBX3, PAWR, PPP5C, RPL13A, SLC26A4, PDE5A, NOP56, RCN2, CADM1, PARP1, HPRT1, HNRNPAB, MAN2A1, SRSF5, F9, NSFL1C, EWSR1, PCBP2, PGM5, HIBCH, PLEC, RPL9, ARHGDIB, ATP5PF, VDAC2, PRKCD, CEMIP2, GLYR1, PPT1, SLC4A1, NDUFS5, PODXL, HNRNPUL1, CRYL1, GALT, DDX5, CETN2, RPS6, PSMC4, RPL23A, ARHGEF7, RAB14, HSD17B10, AK3, TARDBP, RAB7A, ACADVL, ACO2, EPHX1, F11R, HDGF, PALLD, NUP93, NPC2, CS, PDIA6, DYNLL1, PPIB, SRSF3, MTHFD1, TRAP1, COPA, GOT2, RPS28, RRBP1, RANBP2, DNAJC5, SEPTIN7, RPL23, DPYSL3, SEPTIN9, LMNB2, USP9X, NOP58, HRG, SF3A1, LYPLA2, SIPA1, PHGDH, BUB3, SF3B1, PSMA1, LRPPRC, PALM, CYB5B, H1-5, DIAPH1, RPL6, PLSCR3, RPS11, ADRM1, SAMM50, DLAT, HSD17B12, RIGI, OGDH, ANXA7, MTDH, GBP1, CAV1, STAG2, LGALS1, RARS1, ITGA8, HUWE1, HP1BP3, SRRT, PGLYRP1, PON3, CKM, UQCRC2, RPL22, SUGT1, ALDH3B1, VAT1, DNPEP, ARRB1, FLII, H6PD, ACSL4, ADPGK, SEC14L4, RASIP1, EPB41L5, CAMK2D, NHERF2, FLOT2, GRHPR, KRT7, LXN, EPPK1, SIRT2, MCAM, CFD, RAB2A, CALR, SORBS3, EIF2S1, SFPQ, OCLN, PFKP, EIF3E, LMNB1, CAND1, VAMP3, MPRIP, VASP, EIF4H, SCFD1, PSMD1, ACTL6A, CD44, CCT2, PPL, RPL18A, RPL7A, GATAD2B, SVIL, LAMA4, CLIC6, PLXDC2, PA2G4, CCT3, TOM1, PACSIN2, PLCB3, SNRNP200, SDHA, PPP2R2A, HNRNPC, DHRS1, ACAT1, ACOT7, SELENOF, DBT, PPP1R14A, SLCO2A1, SAR1A, SLC3A2, SCRN1, NACA, KANK3, TPR, STARD10, NPM1, PHB1, HIBADH, SLC25A11, HSPD1, EIF3D, EIF6, U2AF1, CLTC, TSLIG3B, AOC3, THBS1, HIP1R, NDUFS2, NONO, RRAS, FLNB, LBR, PPP1CA, CHMP4B, SCRN2, HNRNPM, COPG1, S100A10, HARS1, S100A9, HOPX, TSPAN8, CYFIP1, NCSTN, VAPA, AP2A2, SPECC1L, DES, PURA, ARL6IP5, ACSF2, ADD1, SRSF1, CTSH, PRELP, AP1B1, RPLP2, CDC42EP1, NISCH, ARHGEF1, HSPA12B, GNAO1, PSMD13, SNRNP40, RTN3, TOP2B, RPS3, SPTBN1, POR, FMO2, PRDX3, RPL5, ATP6V1H, NEBL, ANP32E, RPS7, RAD23B, CCT6A, PSMC6, BLVRA, CRAT, RUVBL1, HDLBP, CXADR, RPL11, CAPN1, SSR4, EPN2, F12, ATP2A2, IDH3A, PLXNB2, RHOG, HSPA9, MARCKS, PPIC, EPCAM, CDS2, BIN2, ENTPD1, NR2F6, TRIM28, H1-0, GALNT2, DYNC1I2, RPS9, DECR1, ATP2A3, PSMC3, TOR1AIP1, HMOX2, RPL17, PSMB7, STK24, EIF4B, FHOD1, S100A11, MTA2, HNRNPL, LUC7L2, ADSS2, ITGA1, ITGA2, HADHA, S100A13, TFRC, MOB4, PSMA5, KHSRP, EIF4A1, EPB41, CORO1A, PDS5A, COX5A, DYNC1H1, RAP1A, PDIA4, PDCD6, APMAP, EML1, SEC31A, LRRFIP1, RDX, PECAM1, SRC, ATP6V1B2, CAVIN1, PCMT1, SLMAP, ITGA2B, MYBBP1A, SLK, PPP1CB, UPF1, MAPK14, NDUFA13, NDUFS8, HSPA4L, HNRNPUL2, RAB5A, RANBP1, RBBP4, ANK1, BLMH, RPS10, RPS16, UBQLN1, ASAH1, HMGCL, IDH2, TUFM, EFTUD2, RPN1, SNX5, RPS27, DNM2, RAB8A, ALDH3A2, SUN2, EPS15L1, ETFB, SCP2, PPID, NMT1, HYOU1, CLINT1, JCAD, UQCRB, PSIP1, TJP1, CD36, RAB1B, PRKAR1A, YARS1, ITGA6, MXRA7, CTSB, ARG1, LPP, CTNNA1, ATP1B1, RPL29, AFM, MT-CO2, PFKL, CDH5, HADH, SEC22B, IFITM3, SYPL1, PSMD4, SLC25A3, HEXB, PDAP1, SRL, HOOK3, CD34, GNAQ, GMPS, SERBP1, EIF2A, SUPT16H, PSMB2, MPP1, TNPO1, RPL10, H3C2, VTN, CNN3, THRAP3, DHX15, EVPL, GCLC, FBL, RAB12, BPNT1, KRT18, S100A8, GIPC2, PALD1, FUS, NIPSNAP2, MYH6, TNNI3, STXBP2, PTPN6, SMC3, ARF5, LRRC59, CAMP, SCAMP1, ICAM2, KCTD12, PSMB4, EIF4A3, CSE1L, ARL8B, TUBA1A, NDUFS7, CCAR2, MYZAP, RPS5, UQCRFS1, TST, DLST, CD47, RBP4, PPFIBP1, ATP5PD, CTSC, NIBAN1, NID2, TRIM16, AQP5, NAMPT, PSMD12, CGN, RPS17, ALOX15, CTNND1, PRG2, PRPS1, WASF2, PLTP, HNRNPU, UBA6, LARS1, ITGAM, SMARCC2, RPL3, ELAVL1, IFI30, HNRNPA2B1, HSD11B1, LASP1, RPS12, CRELD2, NID1, LGMN, MPO, DNAJC3, PYGM, PSMC1, TSN, FH, NNT, BPHL, ASS1, SYNE2, DYNLT1, VPS35, RPL13, THBD, SFTPC, H4C1, RBM39, MAPT, ATP5PB, ECH1, MLEC, PGLYRP2, ITGA3, SDHB, SGTA, CYB5A, PRKACA, RAB18, RAB5B, EIF4E, COX5B, ALDH9A1, TWF2, ERP44, CCT5, HSD17B4, DDB1, RPL10A, COPB1, CASP6, ADSL, RRAS2, ACSL5, BCAT2, ATG7, PDS5B, TIMM50, GMFB, RPL7, VDAC3, PSMC2, CAMK2G, TRIM56, NSF, SKP1, HADHB, ARPC4, GSS, GNG2, AGT, PPP2R5A, XDH, PLEK, CCT4, GPD2, OPA1, RTN4, USO1, PTGR2, DAG1, ETFDH, SORBS1, SMARCA5, OLA1, IDH3G, COX6B1, IFIT3, SNU13, NDUFA9, PSMB3, UAP1, VPS4B, ERH, AHSA1, SELENOP, LPCAT1, MTCH2, PC, MYO18A, APEX1, DDX39B, IST1, SCAMP2, SAE1, DCPS, RSU1, EPX, ECI1, PML, COPE, SND1, RUVBL2, AMBP, BGN, NEDD4, CTTNBP2NL, MYH11, PSMD3, GUCY1A1, LSP1, PLA2G7, SERPINA10, SARNP, PTBP3, F10, TSPAN9, RPS15, RPS4X, VARS1, UBE2N, PITPNA, CD2AP, MYH10, SCARB2, SEPTIN4, ARFGEF2, CA3, KANK4, RPS13, XPO1, PPA2, TCP1, OAT, HNRNPD, USP14, TAGLN, CALU, FARSB, PAICS, CD38, SEPTIN11, TPP2, PSAP, FMNL1, PUF60, SNTB2, DPEP1, PRMT1, NDUFS3, LNPEP, SERPINH1, ETFA, TMOD3, SPTB, FERMT3, ALDH5A1, COPB2, FMO1, TMPO, FLOT1, COPS4, TPD52L2, ADAM10, H2AX, RAB5C, RAP1B, SERPIND1, ACTA2, CTSD, SERPING1, LAMP2, SYNE1, MAOB, BLVRB, ISYNA1, AFDN, SP100, JUP, RAB6A, ALDH4A1, TRIM25, ROCK2, PTPRC, LIMS1, SRI, SNAP23, TOMM70, PTK7, FBP2, ATP1B3, LAMB1, PRPF6, PSMB8, STX12, PSMD7, PRKAR2A, MATR3, HSPG2, GLG1, ACE, FIS1, MAPRE1, GSK3B, ELOVL1, TPD52, ARCN1, CFP, ALDH1B1, RPL21, PICALM, DNM1L, EEF1D, ESAM, PARVB, NAGK, SRSF4, NME1, ANXA11, DDX3X, ACADL, GSDMD, COL6A1, AP2M1, MYO1C, SPTA1, AP1G1, BPIFB1, MYL4, ACTR1A, DNAJB11, EPB42, RPL30, UQCRH, CAPRIN1, ANPEP, NUCB1, GNA11, EIF1, ALYREF, UBE2L3, TLN2, NDUFS1, RTCB, AP2A1, PGM2, PHB2, H1-4, M6PR, TNNC1, ACSL1, SLC44A2, DCN, CYP2S1, RPS2, MFAP4, CA4, NUCB2, SEC23A, NES, DOCK6, LGALS3, APOOL, TMED10, ORM1, ARL15, PGP, UBE2D2, AS3MT, PRPF19, PRPF8, H1-1, PROS1, PDLIM1, RAB11B, CA8, STRAP, MYL12B, SEC14L2, FCHO2, RPS23, FBLN1, CDH1, ATP5MK, SMC1A, PDLIM5, SSB, ACOT9, RPSA, NUP155, RPS19

Column: ao0c04269_si_002.xlsx-Data_for_Figure_1C-Unnamed_8
Caption: ao0c04269_si_002.xlsx
Genes (169): ATP6V0D1, PTGR1, CR1L, HDHD2, CPB2, MYL3, PSMB6, PRPF40A, JCHAIN, LTBP4, C8G, ACIN1, PLAA, RPRD1B, RALB, ITIH4, ACAA2, LIFR, MYL9, CSF1R, SNX3, XPO7, LRPAP1, ECI2, HOMER3, PLG, CARMIL1, TMED9, IVD, ARPC5L, ITGAV, CST3, PATJ, PDLIM7, MACROH2A2, CHCHD3, ABRACL, CPT2, LRRC1, ACAP2, SNX6, IMPA1, ATP5MF, GPS1, IGBP1, MPI, DDX17, COX7A2, DAD1, IARS2, ALDH3A2, IRGM, NDUFA12, CD82, ATP5F1D, ITGB1, FGF1, PDCD5, CORO7, CDH13, PPP1CC, KRT19, CKMT2, MAP1S, SLC25A1, C1orf116, VAC14, HEXA, LMOD1, KTN1, ECM1, NDUFA10, TMCC2, NHERF1, SLC25A24, ACP1, RPS15A, SOAT1, F2, AGK, HCFC1, COX6C, SORT1, COPS3, SLC12A2, BPIFA1, CES1, AHSG, HMGN2, DOCK2, GUSB, CD177, ARHGEF2, CPN2, ACTC1, PPP1R12A, HNRNPA0, APOA4, PRRC1, SERPINA6, NUP210, DTNA, ABLIM1, ME2, RPL36, SRRM2, PLP2, GNAI2, ARF4, ATP8A1, CSK, LRRC47, POSTN, ECHS1, CFB, AIMP2, NUDT21, CBX5, MAPRE2, PGM3, MYADM, MTCH1, CLEC14A, SWAP70, COXFA4, PMM2, EIF3H, MTARC2, BPGM, PPP1R12C, CPQ, NAE1, CRLF3, SLC25A20, LAMA5, ALDH7A1, SRP68, ATP5F1C, CRIP1, ITIH3, CNPY2, SLC16A1, RPS24, CDC5L, SCIN, PPM1A, DBI, ACTN2, RAB27B, EIF3G, PAFAH1B2, STX7, SPP1, RALY, EDC4, ACOX1, SRPRB, DDX6, QSOX1, PRX, RAI14, PON1, PCK2, MGST1, ACACA, NDUFV1, GC, VPS26A, ABHD14B

Column: ao0c04269_si_002.xlsx-Data_for_Figure_1C-Unnamed_10
Caption: ao0c04269_si_002.xlsx
Genes (486): LTA4H, GOT1, VAPB, TXNRD1, FLNA, GSTO1, DDX39B, SSR1, PSMA4, ARPC4, NUDC, FASN, GSTM2, PSMC2, PLS3, PDCD6IP, ACLY, PABPC1, AK2, VARS1, CP, TUBB4B, HNRNPF, MVP, PCCA, PGD, GSTA3, ECI1, NSFL1C, DPP3, PRDX2, TKT, YWHAG, TLN2, LYPLA1, ACADM, STIP1, GSTA4, RAB7A, ACADL, ALDH9A1, TF, PGM2, PAFAH1B1, PSMC4, MAPK1, MRC1, CPNE1, DPYSL3, ENPEP, FBLN5, ANXA4, AK1, CAPN2, PSMA3, CORO1C, CAT, ACOT8, CAPZB, SCN2A, PSMA5, PSME2, ALDOA, MDH2, RSU1, RAP1B, TXNDC5, CAPN1, NAP1L1, H1-4, DNAJA1, TTR, ACTR1A, PDIA3, ACO2, UBE2V1, A2M, MYH11, SFTPA1, OTUB1, IQGAP1, DIAPH1, USP14, AP2B1, PTPA, SERPINC1, EEF1B2, MAPK3, HNRNPK, ANXA5, ARCN1, EML2, ARHGAP1, AGA, VWA5A, S100A11, CNDP2, WDR1, EEF1G, ARPC1B, PSMA6, HNRNPA3, GDI2, CLIC5, CTSS, GLOD4, ACTR2, MYOF, DDB1, SNX2, ME1, AACS, CYRIB, TAGLN, HSP90AA1, FGB, DDX1, RAB1A, INMT, EPRS1, NAP1L4, AKR1B1, FHL1, HSPA8, DUSP3, CLIC4, AGAP1, GNB2, ATP6V1A, COPG1, SFTPD, PSMA1, SRI, GSTP1, RAB5C, FAH, CFL1, BASP1, ERGIC1, EIF5A, HSPA5, ALDH1A1, ADH1A, DEK, SGTA, FABP5, DNPEP, CALR, NIBAN2, PREP, NAXD, HMGB1, ACO1, VIM, EFEMP1, VPS35, ANP32A, PSMD5, DBNL, VCP, TXN, DCTN1, RNH1, COPS4, CCT7, PTMS, PDXK, DNM2, ARHGDIA, ANXA2, FN1, PCBP2, HSPD1, CCT5, NACA, UBA1, NRP1, TCP1, CNN2, DYNC1H1, SPARCL1, ST13, AASS, PTMA, PYGB, TPI1, IPO5, SEC23B, CLTC, SOD1, P4HB, RPL14, NR2F6, PSMB7, BLVRB, OSTF1, AGRN, KPNB1, ISYNA1, EZR, ATP1A1, EHD2, CBR1, EIF2S1, CA2, EIF4A1, GOT2, SOD3, GPI, PPP1R7, PPP2CA, RAN, CSRP1, CTSB, LUM, ATIC, ALCAM, TGM2, CORO1A, HNRNPAB, RBP4, TALDO1, GDI1, GSTM1, GLUD1, GPX1, XDH, YWHAQ, CMPK1, ANXA3, LAP3, AIP, CFI, ARHGDIB, WARS1, HP, PNP, RPSA, CACNA2D1, SEC31A, CYC1, LGALS3, LCN2, PPA1, HYOU1, TXNL1, EIF4H, PPP1CB, CAPZA2, PSMB3, RAB11B, FDPS, RAC1, STRAP, CALM1, LTF, SKP1, CTNNA1, YWHAZ, PFKL, CTSH, CCT8, ILK, APEH, CLCA1, PSMD11, CFH, ISOC1, DCTN2, SPTBN1, AHCY, SH3BGRL, RPLP0, ATP5F1B, ALAD, GBP2, CCT6A, TPT1, CCT3, CDC42, HSPH1, HSP90AB1, TPM1, VAT1, GSN, GSR, SPON1, PA2G4, RANBP1, HK1, PSMD13, SNX1, ANXA6, TLN1, EEF1D, PSMC3, RACK1, WFDC2, YWHAE, TARS1, YWHAH, S100A8, HSD17B11, GAPDH, KNG1, EEF1A1, MYO1C, ICAM1, SEC23A, SYNCRIP, DSTN, HPRT1, ATP6V1B2, ANPEP, HNRNPD, PSMB2, PARK7, CS, SERPINB6, PPIA, HPX, YWHAB, SUCLA2, CCT4, AGER, CTSD, FGA, MPST, CHIA, PDIA4, LDHB, CAPG, CHI3L1, NAGA, GLO1, ACTBL2, EPS8L2, ACTN1, PFN1, PPP2R2A, TUBB, ADH5, FGG, PPP3CA, NEBL, EPX, TUBA1A, MYL6, ANXA1, PSMA7, NPEPPS, ALDH2, PSMA2, NT5C, ESD, PIGR, PTPN6, NAXE, ADSL, PRDX1, H4C1, HSPA1A, CKB, EEF2, DPYSL2, MDH1, MYLK, ACTR3, TAGLN2, AKT1, TPM3, PKM, EPB41L2, EIF6, CAP1, SPR, MACROH2A1, HNRNPU, PGLS, GART, ACTN4, OGN, PARVA, SAMHD1, GSTT1, NME2, HSPA4L, MYH14, EHD1, HINT1, LDHA, PGM1, MME, PSME1, C4B, UAP1L1, RHOA, MSN, CAND1, SEPTIN7, CLIC3, TPPP3, BCAM, BLMH, PPP2R1A, FKBP1A, PDIA6, APCS, NCKAP1, HNRNPL, APOE, LCP1, RAC2, ADK, MAP4, PGAM1, PSMB4, ATP6V1H, SND1, AARS1, ASL, PRDX5, HSPA4, ARF1, GLRX3, COTL1, PGK1, PSMB1, CORO1B, ITGB2, HSPB1, SCGB1A1, CCT2, TPM4, PRDX6, MYH9, SPTAN1, S100A9, CD36, ANXA7, DYNC1I2, GDA, C3, NPNT, SELENBP1, VCL, CAPNS1, ENO1, FKBP4, APOA1, GYG1, GBP1, PLIN3, GPX3, CRIP2, CLIC1, RPS3, CDC37, IDH1, LRRFIP1, PTGES3, PCBP1, APOH, HSP90B1, PAK2, ARPC2, ALB, AKR1A1, CLU, ARPC3, USP5, TPD52L2, TUBA1B, KIF5B, PSMB8, GALK1, ACOX3, SEPTIN10, IDH2, RARS1, CYFIP1, LGALS3BP, ATP5F1A, PSAT1, PEBP1, SFTPB

Column: ao0c04269_si_002.xlsx-Data_for_Figure_1C-Unnamed_12
Caption: ao0c04269_si_002.xlsx
Genes (1101): IGFALS, DNM1L, ENO3, OLA1, GNG2, RPL13, MYBBP1A, JUP, AP2A1, HSPG2, CAB39, SMARCC2, CTSC, SCP2, SCRN2, HIP1, SNTB2, HDLBP, DNAJB4, NMT1, CNOT12, ARF5, API5, SHANK3, RANGAP1, DYNLL1, RAB14, DES, RPL27, PTGFRN, C5, ALYREF, RCN2, PXN, AFM, EIF3M, RPL19, GCLC, LPCAT2, RPL32, AHSA1, LAMB2, SERPINH1, SERPINF2, MMUT, EPPK1, LMNB2, ATP6V1E1, GNAS, PPFIBP1, U2AF2, VPS13C, EIF4G3, NQO2, AQP1, PRKAR2B, UQCRH, GALM, AK3, GSTK1, GSTZ1, DDAH2, SLC1A5, PPA2, PRPF8, MAPRE1, GANAB, RAB35, BAX, YBX1, DLAT, EHD3, PSAP, CDC42BPB, CALCRL, LPP, RPL5, MYZAP, H1-1, LRRC59, SORBS1, EIF5, HNRNPUL1, EIF4G1, SEPTIN9, MTCH2, KRT7, GUCY1A1, AQP5, DYNC1LI1, RBBP4, POR, MOGS, PGM5, PSMD2, REG3G, PLSCR1, PTBP3, MCCC1, FBLN1, THBS1, PRP4K, EIF4A3, FLII, RPS6, PGLYRP1, TWF2, NIPSNAP3B, USO1, ROCK2, PPP1R12B, TJP2, HSD17B4, DPP4, IFI30, AKAP5, TTLL12, RAB2A, LXN, ARHGAP45, IMMT, SPECC1L, ACSL5, CFD, MTA2, PALLD, SCAMP2, DKC1, COPE, TARDBP, TPR, RPS8, CYB5A, FH, RPS27, HUWE1, PYGL, ACOT7, GLS, ARHGEF12, ILF3, OPLAH, NUP93, PPP2R5C, SLC25A3, RPL27A, STOM, ELAVL1, ADH7, IDH3A, VDAC1, NUCB1, FBL, CLINT1, KANK2, PC, SDHB, COX5A, NCEH1, ADD1, EPB41, CEMIP2, EPN2, MECP2, SFPQ, RPN2, TRIOBP, GNAQ, SLC34A2, CRYL1, GAP43, PHB2, BCAP31, ALOX15, CDC42EP1, DARS1, NEDD4, MAOA, CYP4B1, PICALM, GSS, PALS1, CANX, TNNT2, F12, STEAP3, COPS2, IARS1, UPF1, LSP1, LZTFL1, SFXN3, CAPZA1, GCLM, PPIC, RUVBL1, CAVIN1, FIS1, ASPN, EWSR1, DNAJB11, CYB5R3, PML, HP1BP3, MPO, NUP155, GNB1, SYPL1, UBA52, MYBPHL, DYNC1LI2, LAMB1, TAP1, ARL3, PLSCR3, ARF6, NPEPL1, SERPIND1, SOD2, ATG3, CD151, CBX3, COX5B, HADH, PSMD12, PYGM, CLTA, DHX15, GRHPR, TM9SF2, RPL10A, CCAR2, MYL7, ITGA1, SEPTIN4, FAM120A, ATP2B1, HMOX2, LBR, STXBP1, NES, ANK3, HSPA12A, SYNPO2, UBR4, RBMX, CAMK2D, PLPBP, SEC11A, RFTN1, HOPX, SEPTIN8, DTX3L, PLEC, ADRM1, PRMT1, TNNI3, VTI1B, CD40, GLG1, ATP5PB, ERH, ACSS1, FLOT2, TMOD1, NDUFS1, PDAP1, AP2A2, G3BP1, DAPK2, ERP44, ATP2A2, RPL11, SERPING1, H3C2, NUP35, EXOC1, DAG1, FCHO2, LAMA4, STEAP4, MFGE8, PEF1, OPA1, XPNPEP1, CDC42BPG, ATP5PD, EIF4E, MYO6, EPB41L5, HNRNPA2B1, PITPNA, G3BP2, CSE1L, SUN1, SMAP1, TNPO1, CD9, FARP1, PPM1F, ERLIN2, PPT1, ILF2, SYNE2, MUC4, MB, KRAS, ALPL, MATR3, ARHGAP25, ACADSB, LMNA, VPS26B, PURA, CTSA, VAPA, BAK1, UGGT1, TSPAN9, LUC7L2, FUBP1, BLVRA, ATP1B3, CDC50A, STX4, EEA1, DDRGK1, SBDS, TPP2, GMPPB, A1BG, SSRP1, HAGH, FADD, OAT, DOCK9, PTGR2, IGF2R, LIMS1, RENBP, SYNE1, H1-5, RPL21, PTGS1, ESYT1, CRELD2, LAMP2, PTPN11, EFTUD2, CTTN, ARG1, SLC4A1, ALDH5A1, PMPCB, DLST, PRKCSH, PSMD1, MT-CO2, PSMD4, ANP32B, RAMP2, RBBP9, FERMT2, MYH6, RPS11, RPL22, CAMK2G, OCIAD1, SCAMP3, RPL4, GNPDA1, VDAC2, PRELP, SLC25A5, GFPT1, SPTLC2, SCRIB, ATP1A2, SQOR, NR1D1, CSTB, ANP32E, RPS6KA3, OGT, GUCY1B1, ITGAM, ACADS, TUBB1, PLTP, SYNM, LMAN1, PALM2AKAP2, RAB21, REEP5, SFN, DCN, SEC61B, FBN1, METAP2, LGALS1, CA1, HNRNPM, PLXNB2, KRT18, TGFB1I1, CYB5B, PDLIM5, SSB, APEX1, SLC25A11, EHD4, EIF3B, GBP4, AGPS, AS3MT, ADSS2, PDCD4, RPL17, TOR1AIP1, SEPTIN11, DPM1, ATP2A3, RPS16, CTTNBP2NL, MYO18A, PLBD1, F10, AP1M1, PODXL, CDH1, DYNLT1, ARHGEF17, PGRMC2, ATP6V1G1, BAG5, MYL4, LAMC1, RPL26, ACAD9, LAMP1, DHX9, SLC44A2, STX3, PDHX, TRIM25, ATP6V1C1, SUCLG1, DBT, RPL28, NUCLEOLIN, CAVIN2, GPD1, LIMA1, ACOT9, LYN, PLCG2, U2AF1, TRIM28, RPS25, MPP1, AIFM1, PYCR2, EIF3L, PTK2, KANK3, RPS5, CBX1, DDX5, STAT3, ADAM10, TOP2B, RPS10, CLEC3B, RPL6, DHX29, QDPR, CAV1, KHSRP, PECAM1, TTN, VASP, ATL3, UBA2, PPP5C, NT5E, MGLL, ETF1, ECH1, ANXA11, RPS21, CSPG4, MYL12B, SET, DHRS1, PDE5A, NOP58, NHERF2, UBE2N, PITRM1, RPL15, AP2M1, RPS4X, HSPA12B, ACSL1, SMARCA5, PPID, SF3B1, VTN, ALDH3B1, SLCO2A1, OXCT1, SEC22B, COX6B1, ABRAXAS2, RPL30, PCNA, DHRS4, RAB8A, FHOD1, RPS13, CYCS, JAK1, COPB2, MYO1B, USP47, CYBB, GPX4, MRC2, RAD23A, CTNNB1, TMED4, ACTR1B, TMED10, PRPF19, LETM1, NDUFS2, GOLGA2, FLNB, RCN1, PPIB, CSAD, DPEP1, DLD, PON3, SEC14L4, RAB5B, RPL23, ESYT2, S100A10, KLC1, SDHA, EIF1, CPSF6, NDUFS3, HNRNPUL2, HEXB, RAB10, SLC3A2, NUCB2, DMD, SF1, SUN2, HSD17B10, COL6A1, STIM1, CRYAB, HSPA9, SEC13, ATP5MK, XPO1, IFIT3, HSD17B12, ZYX, XRN2, BCAT2, AOC3, IDH3G, IGFBP7, SNRNP200, RPN1, IFITM3, SRSF1, RPS7, C1QBP, FARSA, RPL23A, PROS1, GNG5, FERMT3, HSD11B1, NEK9, NOP56, ARL6IP5, SRL, STMN1, SRRT, NISCH, PDHA1, FBP2, PSMD14, PLCB1, ARL8B, PTK7, GNA11, EPCAM, SURF4, ITGA2, FTH1, RAB12, UQCRFS1, EVPL, PTGIS, DDX3X, HIBCH, H1-2, DSP, ERAP1, RPS27A, RPL18A, PTPRC, UGP2, BPIFB1, SERPINF1, ABI1, STX12, NONO, NDUFA9, TOM1, AGT, RPS14, CD81, SNRPA1, TMEM43, TJP1, AP1B1, PLCD1, KCTD12, HRG, TIMM50, CHAD, CTNND1, FARSB, SPTA1, ROCK1, RAD21, RPS19, SNTB1, SLC39A4, RPL8, RPL34, NDUFB7, SAMM50, AZGP1, RPS9, NAPSA, EPB42, CDH5, MAL2, BUB3, MYO1F, LRPPRC, RTCB, ASPH, SARNP, THBD, SNU13, UBE2D2, TOM1L2, PDLIM2, GIMAP4, SIPA1, RPS2, PPL, RPLP2, ARPC5, ADAM9, CD93, STOML2, PLPP3, YES1, EPHX1, PPP1CA, DYNLL2, PSMC6, PLCB3, PARP1, ACTB, CPNE3, ACADVL, HPCAL1, AHCYL1, SCRN1, SFTPC, ALDH1L1, HSDL2, CSNK2B, CAD, SNAP23, EIF2S2, ALDH4A1, NPC1, COL14A1, SCARB2, DNAJC10, COL4A2, COLEC12, DCPS, JCAD, ACSF2, LMNB1, PPP1R14A, ICAM2, MIF, RRAS, COMT, TRIM16, PLXDC2, LONP1, ATP6V0A1, ABCD3, RIGI, MTMR6, SF3A1, RPL9, VWF, LRP1, PSMB10, TUBB2A, NPM1, NSF, RAB1B, RAD23B, MTPN, PEPD, TNS3, ACAT1, PCCB, GSTT2, VDAC3, MCAM, IAH1, MPRIP, RBP1, TPP1, IDE, PDLIM1, NAPA, ITIH2, ATP5MG, RPS23, ELOVL1, NPC2, HARS1, SORBS3, TMSB4X, LPCAT1, SF3B3, PPM1B, ACBD3, H1-0, BPNT1, PLS1, NDUFB10, STK4, HYI, SCAMP1, RRBP1, DECR1, PACSIN2, KRT8, RHOG, H6PD, PRKAR2A, HNRNPA1, CAST, ARHGEF1, ESAM, TOP1, SMC3, SLC29A1, SRP54, ALDH6A1, VAMP8, LASP1, PSMD3, ACTG1, PAICS, CFL2, RPL7A, USP7, TCEA1, RPL35, GNAI3, ARMC10, ATP5PF, ACTL6A, ADD3, CEP250, CD34, SRSF7, AP3D1, NPLOC4, STT3A, CHD4, CRK, PSMC1, EML1, RPS17, MPC2, EIF3E, ITGA8, SAFB, SLC25A12, PRPS1, RPL13A, KANK4, SMC1A, RAB5A, RAB8B, STXBP2, HSPE1, RNPEP, FUS, CLIP1, SUCLG2, PRAF2, BPHL, NARS1, PFKP, USP9X, CHMP4B, PDHB, RBM39, CLTB, HNRNPH2, GSK3B, ANKFY1, LGALS9, NIPSNAP2, PEA15, ITGA2B, RPL18, APMAP, PRPS2, SUGT1, DNAJA2, KLKB1, RPS12, RTN4, MAOB, PUF60, CLPTM1, EIF3I, TOR3A, DDAH1, HADHA, RDX, COL18A1, PCYOX1, CALU, GIMAP8, PHB1, PHGDH, MARCKS, DYNLRB1, SLC25A35, SPAG9, ORM1, HDGF, HNRNPH1, PRPSAP1, CKM, VAMP3, DDI2, TFRC, PSMC5, GMFB, FETUB, ACOT2, CKAP4, TUBA4A, RPL24, HADHB, RPL10, PTBP1, ENTPD1, RPL29, HMGB2, RPL7, SELENOP, NDUFS8, SLC1A4, CAV2, GPRC5A, FMO1, COPZ1, TUBB6, GLUL, MAPK14, UGT1A6, SAE1, CGN, PPP1R21, CAMP, PRDX3, SEC23IP, MYG1, SPECC1, MACF1, HACD3, PDS5A, PURB, DDX21, MTDH, MYO1E, PDCD10, APRT, ATP1B1, ENG, RAP1A, HOOK3, CENPV, MYH10, TST, DAZAP1, KIAA1217, TRAP1, CDKN2AIP, LIMCH1, UBQLN1, SRM, PF4, HGFAC, UQCRQ, RPS18, FMO2, GIPC2, PFDN5, GPD2, NAMPT, SNX5, AKAP12, IL1RAP, SRC, SLK, SERPINA10, ANK1, PRKCD, LYVE1, ACSL4, BAZ1B, SF3A3, PAWR, ACE, SEC14L2, EIF3C, HMGCL, AP1G1, LAMTOR1, SCFD1, EPS15L1, TMX1, STAT1, CDS2, SLC25A4, GORASP2, RPS3A, TRAPPC6B, PALD1, AFDN, PDCD6, SUPT16H, AGO2, AKR7A2, DDOST, COX4I1, LACTB2, NID1, HEBP1, SPTB, SLMAP, COBLL1, TNS2, PARVB, WASF2, TSPAN8, STK24, CNN3, TOMM22, THRAP3, DNAJC5, LARS1, MFAP4, EIF3A, CYRIA, EIF3F, RPL3, S100A13, GNAO1, RASIP1, TRA2B, ENDOD1, SVIL, MAP2K1, BIN2, CA3, NDUFV2, EIF4B, CD44, SLC25A10, F11R, COPA, EVL, ELOB, CAPRIN1, BABAM2, ELMO1, UQCRC2, ETFDH, CXADR, FLOT1, TUFM, ARRB1, CA4, OCLN, B2M, GNA13, MTHFD1, PLVAP, RTN3, SRSF2, MYO1D, ETFA, LGMN, SERBP1, NHP2, RPL31, UBE2K, ADPGK, UQCRB, RAP2A, ITGA6, ETFB, GNG12, RPLP1, AMBP, SNRPD3, PSPC1, EIF3D, HNRNPC, CGNL1, KARS1, SACM1L, ECE1, SH3BGRL3, SF3A2, COPB1, MCCC2, ARL15, SRSF3, M6PR, ERC1, HIBADH, PGRMC1, RPL35A, BGN, NNT, TMOD3, SNRPF, NPTN, APOOL, SCRN3, CLDN18, EPS15, CSRP3, HDAC1, PTPN12, ASAH1, NIBAN1, SMTN, CAVIN3, NME1, RAB18, NSDHL, PRKAR1A, ERP29, RAB6A, CTSZ, RPL12, OGDH, PSIP1, RUVBL2, TWF1, UQCRC1, PLEK, TMPO, CD38, ITGA3, ATP5PO, CD47, SSR4

Column: ao0c04269_si_002.xlsx-Data_for_Figure_3B-Unnamed_1
Caption: ao0c04269_si_002.xlsx
Genes (166): MXRA7, PPP1R18, SLC12A9, EXOC2, WNK1, ACTA2, IFI35, COLGALT1, PROM1, TBL2, EMILIN1, GMPS, ARHGAP18, FDX1, TRPV2, NDUFS7, GRB2, DCAF8, PRPF6, VKORC1L1, CRAT, GIT1, PSMB9, AGFG1, TRAPPC5, PPP6C, L2HGDH, GLYR1, SNRPG, KIF5A, GPD1L, CKAP2, PGLYRP2, CDIPT, USP8, USP12, PFAS, POLR2G, SAA4, RECK, NASP, CHMP6, MMP9, GALT, CFAP36, NDUFA5, CCDC39, PLD2, ELANE, NUCKS1, LYAR, CNTF, PLD4, ELOC, PLIN4, SON, ABCA3, UFD1, TG, DHRS7, ERMP1, SKIC8, H2AX, PPP4R2, GALK2, HYAL2, POLR2B, SRGAP2, NDUFA6, PCYT1A, EVA1B, NAGK, SELENOF, LDB3, ARG2, COBL, INPP1, ARFGEF1, SEC63, TSLIG3B, DHDH, ACAT2, RBM14, HMGB3, CISD1, VRK1, TM9SF3, DNAH5, SIRPA, HNRNPLL, ARFGEF2, TTLL3, GLRX, PVALB, TKFC, FAT2, BTD, STAG2, PDS5B, PLA2G7, SIRT2, PRCP, HELQ, EMC2, PEX14, CCDC47, MLEC, LSM5, GRN, EPS8L1, CETN2, UBE2V2, PPP6R3, OSBPL9, COL1A2, ERLIN1, SART3, COL6A5, SNCA, TNNC1, APOO, MTHFD1L, ITGA9, COPS5, CSNK1D, NCSTN, DENND3, FMNL3, SNRPC, EML4, BCLAF1, EMC7, PARP12, NT5C2, TRIM56, WDR37, RYR1, RCN3, VILL, CCAR1, MYCBP, CRELD1, RAB31, UBA6, DOCK6, PPIL1, DDX3Y, MOSPD2, ARHGAP17, NCALD, ASS1, CASP6, BST2, RBM3, RPL38, SLC12A4, NRAS, KDR, VPS28, CMBL, PRXL2A, CD200, ACTA1, MAGI3, NCF4, TMEM33

Column: ao0c04269_si_002.xlsx-Data_for_Figure_3B-Unnamed_3
Caption: ao0c04269_si_002.xlsx
Genes (375): ANXA7, CORO1A, TLN1, CAPZA2, MYLK, CAPZB, EEF1D, EEF2, XDH, VPS35, CNDP2, CCT4, GPI, ATP5F1B, AKR1A1, ESD, S100A11, NEBL, PGLS, NME2, GSTM2, KPNB1, CCT3, TALDO1, GDA, ACLY, DSTN, IDH2, GPX1, TGM2, ADK, NRP1, CLIC4, MYH14, SERPINB6, PPIA, NAMPT, PPP2R1A, P4HB, CRIP2, CDC42, GSTM1, AKR1B1, PSME1, SND1, CHIA, CCT7, CCT2, PGAM1, EIF4A1, AHSG, ANXA5, TAGLN, ADH1A, SCN2A, CLCA1, DPYSL2, PABPC1, GLRX3, LUM, FGB, ALDOA, CTSB, PDIA6, TUBA1B, APOE, FGA, PPP1R7, CORO1C, CCT8, LTF, GDI2, GLUD1, UBA1, RAB11B, GSTA4, APOH, VCP, RARS1, CKB, SPARCL1, PSMB7, HSPB1, IPO5, INMT, ICAM1, MDH2, PCBP1, ALDH2, PLIN3, SRI, HSP90B1, DDB1, CLU, GSR, PSMA6, PGM2, LGALS3BP, EHD1, TXNRD1, TPI1, APEH, HSP90AA1, EZR, PSMA4, SPR, MYO1C, ADSL, ACTR3, AGER, GSTO1, LCP1, CAPN2, VARS1, ARHGDIA, EPRS1, SNX2, AARS1, LRRFIP1, UAP1L1, EFEMP1, PSMA7, CSRP1, NAP1L1, CAT, PSME2, HSPH1, DPP3, WDR1, CAP1, C3, TPPP3, TPM1, GSTP1, RPLP0, STIP1, LYPLA1, HPRT1, TF, LTA4H, PGM1, SOD1, SNX1, CAND1, PTMA, APOA4, PAK2, ACTN4, FBLN5, ARF1, SOD3, VWA5A, HSPA4, MYL6, PARK7, HSPA8, WARS1, GLO1, CLTC, ARHGDIB, SPON1, PDIA3, PTMS, DYNC1H1, VAT1, NAXD, MYH9, GBP2, PCBP2, ALAD, CHI3L1, PNP, OSTF1, IDH1, DIAPH1, YWHAZ, CHAD, APOA1, PDCD6IP, SEC31A, TPM3, GOT1, OGN, EML2, SFTPD, GSN, CALR, DNPEP, EEF1G, ANPEP, ALB, CORO1B, SELENBP1, ATP6V1A, ATP6V1B2, EIF5A, ARPC1B, NPEPPS, CLIC1, ADH5, ATP5F1A, YWHAE, LDHB, ACO2, H4C1, GART, SH3BGRL, ISYNA1, S100A9, AHCY, PSMD5, PEBP1, MDH1, CPNE1, BPIFB1, FHL1, ACTN1, YWHAG, ANXA3, PPP3CA, DPYSL3, SFTPA1, TKT, NAP1L4, ALOX15, GLOD4, NACA, DUSP3, ACTBL2, UBE2V1, FABP5, YWHAQ, IQGAP1, ENO1, ATIC, RAN, TCP1, PRDX5, PYGB, SPTBN1, YWHAB, PSMB4, EEF1B2, PGD, ANP32A, MAPK3, PSMB1, OTUB1, PRDX1, SFTPB, RPSA, CP, PSMA5, MRC1, PLS3, EEF1A1, ACADL, LDHA, HSPD1, SGTA, CS, ATP1A1, AKAP5, VCL, NARS1, CLIC5, CBR1, SERPINC1, RAB7A, FLNA, NAXE, SEPTIN7, ALDH9A1, DYNC1I2, TXN, RANBP1, ALDH1A1, NAGA, ARHGAP1, PSMA1, CLIC3, FKBP4, USP14, ARG1, GSTA3, CAPN1, ACO1, FGG, CFL1, TUBB4B, LAP3, CDC37, RHOA, RAB5C, ANXA1, PDIA4, PRDX2, ANXA4, CTSD, SPTAN1, WFDC2, GYG1, TTR, ARPC3, HNRNPA3, ARPC2, HSPA5, GDI1, PSMD11, RACK1, FN1, ARPC4, CCT6A, MSN, TPM4, CTSS, BCAM, PREP, GPX3, ME1, RAC1, SEC23B, FASN, CCT5, A2M, FDPS, GBP1, CA2, TUBB, PFN1, TUBA1A, PSMA3, PTPA, RNH1, CALM1, GCLC, HNRNPK, CAPG, HSP90AB1, ST13, PSMA2, NR2F6, KIF5B, SAMHD1, PRDX6, ACTR2, USP5, SCGB1A1, MAP4, GAPDH, EIF2S1, TARS1, CAPNS1, PGK1, PTGES3, CAVIN2, RAB1A, PSMB8, ASL, DCTN2, MYH11, ANXA2, NUDC, BASP1, CTNNA1, DBNL, TAGLN2, ANXA6, PKM, NIBAN2, MVP, HMGB1, YWHAH, PAFAH1B1, HPX
